Gene lists read by software from the paper's tables and supplementary files (Rummagene). Names were converted to human gene symbols, whatever the organism studied; row order is not kept.

Genes (6): RHBDL1 FOXP3 FOXJ1 DMD IQSEC3 PLCZ1
Column: medscimonit-29-e939921.pdf-11-Unnamed_0; medscimonit-29-e939921.pdf-11-Unnamed_2

Paper: PMC10316738
